Paper: PMC4609531
Gene lists read by software from the paper's tables and supplementary files (Rummagene). Names were converted to human gene symbols, whatever the organism studied; row order is not kept.

Column: NIHMS669417-supplement-T1.xlsx-Sheet1-Supplementary_Table_1
Caption: from the MDA-231 and CN34 cell lines revealed a large set of genes (169, **Supplementary Table 1**)
Genes (68): BCHE, PPFIBP1, SLCO4A1, ICAM2, TM4SF1, HMGN5, PTPRR, CDK6, QPCT, TIMP3, SMIM14, NAP1L3, SLCO1B3, H2AC18, DOCK10, CACNA2D4, LAMA4, PTGS2, ARHGDIB, PRDM8, ID3, RASD1, HOXB5, INSIG1, UFM1, KYNU, ANTXR2, EREG, IL1B, IL1A, MTSS1, CREBZF, KHDRBS3, C10orf90, HDAC9, PKIA, TMEM163, KLF2, STAT5A, DUSP6, PCDHB2, DLG4, METRNL, ANKRD10, CDKN1B, ST6GAL1, DYNC1I1, H1-2, ALOX5AP, MPRIP, TMEM71, IGFBP1, APOLD1, SPRY1, DAB2, RGCC, GEM, SRGN, SLIT2, BTG1, VGLL4, LMTK3, MAP3K7CL, CRADD, ADAMTS1, GPC6, TMEM154, SEMA3A

Column: NIHMS669417-supplement-T1.xlsx-Sheet1-Unnamed_4
Caption: from the MDA-231 and CN34 cell lines revealed a large set of genes (169, **Supplementary Table 1**)
Genes (74): PITPNC1, ESAM, RCN3, EMP1, FAM221A, DIAPH3, DDIT3, ERRFI1, NAXD, NFE2L3, TTC14, GPR162, SLITRK5, PAN3, TMTC2, TM9SF2, POC1B, PPM1F, FRMD3, GNG11, IFRD1, ERCC5, EAF1, CCDC28A, AP1S1, TGFBR2, SH3BGRL, JMJD1C, MANSC1, RAB38, ZMIZ2, TM7SF3, FBXO33, FOXQ1, SATB2, COG6, GPR37, HNMT, SERINC1, SMARCC2, CD82, COG3, PCMTD1, CLDN7, MYCBP2, MAFF, NDFIP2, NAV2, ANKDD1A, MINAR1, ATF4, CDKN1B, MTIF3, GOLT1B, CBX5, ICAM3, CKAP2, ASB1, TGDS, IL7, MBNL2, PROSER1, NAV3, RGS17, GARRE1, TAF15, UBE3D, NAMPT, IRAK3, RESF1, STAT3, ARMCX3, IER5L, BKGD

Column: NIHMS669417-supplement-T3.xlsx-Sheet3-Supplementary_Table_3
Caption: in all in vivo selected derivatives relative to their respective parental populations (Fig. 3b, **Supplementary Table 3**)
Genes (8): TMEM154, NAP1L3, FOXQ1, SLIT2, QPCT, SRGN, LAMA4, FRMD3

Column: NIHMS669417-supplement-T2.xlsx-Sheet2-Supplementary_Table_2
Caption: displayed greater expression in the TE derivatives (Supplementary Table 1) and in LM sub-lines (**Supplementary Table 2**)
Genes (33): DCLK1, CTHRC1, TENM1, MPP4, TNFRSF19, PHGDH, POU3F2, MMP1, CHN2, SYK, WDR72, PCDH20, RAP1GAP2, ITGB4, LDOC1, KISS1, NAP1L3, SPANXA1, KCNK1, PLCB1, ALDH3A1, FSCN1, SRGN, INHBB, CADM1, SLC47A1, FRMD3, FOXA1, CHRM3, BMP2, IL13RA2, GYPC, AMPH

Column: NIHMS669417-supplement-T2.xlsx-Sheet2-Unnamed_4
Caption: displayed greater expression in the TE derivatives (Supplementary Table 1) and in LM sub-lines (**Supplementary Table 2**)
Genes (31): CTHRC1, SHISA3, SLC67A1, FLRT2, QPCT, LAMA4, COL13A1, NR2F1, SERPINE2, LAMA5, DCLK1, PLAG1, SLIT2, PPARG, BICD1, TMEM154, TGFBI, KCNK1, FOXQ1, FBLN1, ALDH3A2, ITGA6, RORA, SOX21, TRAK2, RAB37, ZIC2, ZNF503, NQO1, CCND2, COL6A2
